Paper: PMC8143797 (part 1 of 3)
Source: Rummagene, which extracts columns of genes from supplementary tables. Genes are given as human symbols even where the study used another organism, and not in the table's order.

Column: elife-62857-fig7-data1.xlsx-Sheet1-Gene_name
Caption: on SW872 cells expressing TAZ-CAMTA1 using five short hairpin constructs (shRNA) for each gene/protein (**Figure 7—source data 1**)  Oligonucleotide sequences for shRNA constructs used in the RNAi screen
Genes (15): NCOR1, EPC1, EPC2, CREBBP, EP300, NFRKB, NCOA2, TCF20, EP400, TRIM24, YEATS2, NCOA6, ZZZ3, IRF2BP2, NCOR2

Column: elife-62857-fig8-data1.xlsx-DEG_TC_shYEATS2_VS_shNT_pad-ext_gene
Caption: an enrichment of extracellular matrix proteins (FBLN5, SPP1, GPC4, and LAMA1) (Figure 8B and **Figure 8—source data 1**)  Differentially expressed genes in SW872 cells expressing TAZ-CAMTA1 or YAP-TFE3 after YEATS2 or ZZZ3 knock-down
Genes (117): LYPD6B, SDK2, SDC2, PYGM, MYH8, HYPK, MPPED2, BMPER, DPYSL3, PARD3B, LRIG1, ALX1, L3MBTL4, FRAS1, SLC7A5, FJX1, TRPA1, MXRA8, CEACAM1, SLC14A1, AKR1B10, MECOM, RNF150, SEL1L3, CHGA, FNDC1, MYO5B, MARK1, MEGF11, DMBT1, PCDH19, SLPI, RALGAPA2, MTHFD2, NFATC2, RSAD2, GCNT2, ATF3, COL14A1, ABCB1, NRCAM, CHAC1, LBH, AKR1C3, OSGIN1, ADM2, CTH, MATN2, HSPB6, SDK1, NTRK3, SLC7A1, ADRA1B, BMP6, LRP2, TRIB3, PRND, EPHA4, COL1A2, SOX4, CLSTN2, GALR1, PI15, FAP, RIMS4, PCSK2, GZMM, PCYT1B, NPAS3, ZNF469, LYN, TSPAN13, FAM110B, RSPH10B2, MGAT4A, IL17RD, SAMD5, EGFLAM, EFR3B, GRIP1, STC2, FRMD4B, NPY, SMOX, ADAM23, CD4, PLD1, EDN3, NTN1, CXCL12, LPAR6, SLC3A2, PPFIBP2, AKR1C2, GLIPR1, SH3GL2, RIMKLA, HR, ANKRD18A, MEGF6, GPC4, SH3RF3, SPANXB1, SERPINE1, SLC2A3, LSAMP, YEATS2, PEG10, GNAL, PDGFA, NEO1, KLHDC7A, H2BC11, PPM1H, NECAB2, DDIT3, DACH1

Column: elife-62857-fig8-data1.xlsx-DEG_TC_shZZZ3_VS_shNT_pad-ext_gene
Genes (544): SERPINE1, GJA5, PCSK1, APLP2, COL8A2, CNN3, PTGER2, DAPL1, OPRL1, ATF3, SIM2, AMOTL2, GPC4, SPECC1, ARHGAP18, PTPRJ, ABAT, SLC7A1, GPER1, PPP1R1B, PKD1L2, NR2F1, SHC2, RAB17, COL9A3, SCUBE3, GRIN3A, TENT5C, KIAA1755, TSC22D1, TRABD2A, RGS5, CDKN1A, USP31, PLCD4, ELL2, MAFK, RRAGD, CALHM6, SULT1A4, SPOCK1, IL32, MTHFD2, MUC6, ARHGEF25, CMKLR2, GNG4, SLC39A8, RSPH10B2, MOB3B, SNTB1, PCYT1B, ZSWIM5, ETS2, VIT, LIPG, PIM1, BMX, RTN4, CXCL14, KLHL13, SMOC1, ENPP1, SMS, HTR1D, COL8A1, SCTR, KCTD12, SAMD5, LAMP3, C7, TMEM255A, PDK1, SV2B, PLAT, PDE11A, H4C15, PTGER4, PLCL2, EFEMP1, NTRK2, ANKFN1, PCDH19, CCL14, FAM133A, SHC4, CDH15, CACNG4, IGLON5, GALR1, MFAP2, ABTB3, CSMD2, CCN1, GCOM1, FBN1, RAB26, RFPL4A, SLC24A3, IER5, C1orf115, SPANXB1, KRT15, CYB5R2, CYP26B1, GNAL, ETV1, COL3A1, PRRX1, PERP, ETS1, CYP19A1, FJX1, NGFR, PCDHB8, IDO1, MARCHF4, PRAP1, VCAM1, COL11A2, TSPAN13, TPD52L1, DYNC1I1, MGAT4A, EDNRA, SRPX2, CPA4, OR2C3, SAMD4A, GADD45G, LATS2, RUNDC3A, PIK3R3, UGT8, ABCB4, CITED2, KIAA1210, SCUBE2, FLT1, NR2F2, HMCN1, S100A3, UGT3A1, ADGRG6, PCDHB12, DKK3, BEND4, KCNA1, WNT5A, JPH1, SDK1, MEX3B, TM7SF2, VIPR1, NPTX1, CD274, SAMD11, PLAU, MRC2, MAGEB3, S100A16, AOX1, AJUBA, SPON1, CLSTN2, PTHLH, CELF6, ATP2A2, SEMA3C, CA4, TMEM37, SUSD5, ESPL1, PLEKHA6, MLPH, LPAR6, CGNL1, PCDHB15, ADAM12, TPM4, ANXA8L1, TAP2, LDB2, CHAF1A, GALNT18, PKP2, PID1, BASP1, PTPRB, IGSF1, CIT, TSPAN18, SLC22A17, CP, TMEM132C, RGS7, KCNN1, FBLN5, PNMA3, NPY, CLU, H4C8, MPPED2, ID2, LAMA1, MYO19, UXS1, CILP2, B4GALT5, TENM2, COLEC12, SPARCL1, ENPP2, ALDH1A1, PLCH1, SLC43A3, NEDD9, CALB2, NTF3, ALDH1L1, RHPN2, MALL, ST6GALNAC2, CYP4F12, CNTNAP3, RNF112, ANKRD18A, BHLHE41, LTBP4, PIR, TRIB1, NES, EMP1, TPD52, ADGRG1, FANCD2, SCD5, AMOTL1, NTN1, POLR2M, RGS11, ST6GAL1, SLC7A5, PRUNE2, STC1, SH3BP4, CLEC18B, TRO, SPNS2, ZNF521, CACNA1H, RCAN1, COL6A3, SH3RF2, C3orf80, SBSPON, HS6ST3, ITGA3, RNF144B, TDO2, TP73, NPTX2, TNFRSF9, UHRF1, ITGA6, CREB5, SELENBP1, C7orf57, OCLN, MFSD6, NRXN3, PDE8B, ECM1, CSF2RA, SGK1, TRIP13, LAMB2, FOSL1, MAPKAPK5, CTSK, PCDH8, PEG10, TRIML1, COL15A1, RTN4RL1, MGP, EVX1, SNED1, ERG, SMAD6, MKX, COL22A1, TMEM158, GRIN2A, CORO2B, SNCAIP, MYC, SLC38A4, ADCY1, ESX1, MMP25, JUN, PYGM, DEFB1, CCK, OLFML2B, PAICS, LSAMP, NRG1, NSD2, CD93, PKHD1, HOXA13, WNT7A, SUN2, AUNIP, TSPYL2, IGF1, CXCL12, GBP2, SH3GL3, ICOSLG, KCNC1, DACH1, CHP2, LRIG1, TEK, PALMD, CENPH, FAM110B, FERMT1, CARMIL3, KRT80, IGDCC3, BMP6, LEF1, LIPH, PIP5K1B, TIMP3, SMAD9, DOCK3, LRATD2, PCLO, GRB10, FN1, HMGA1, TUBA3E, LEPR, B4GALNT4, CATSPER1, ANO4, CHRNE, TSR1, SEMA5A, HHIP, MARK1, KRT75, HOXA5, PRKCB, SELL, CD70, PCDHB14, MMP15, INCENP, KCNE4, MFAP4, AK5, ZNF488, SEMA6A, NFE2L3, THBS2, H2AC11, NEFL, MMP9, NCALD, CKS1B, EYA2, KPNB1, C3, ABCG4, TLE2, SLCO5A1, SPRY1, CADM1, BDNF, MTFR2, H2BC21, ENDOD1, SDC2, LTBP1, FMN2, HSPB8, S100A2, MME, FAT2, CLEC3B, TNFRSF11B, TGFBR2, MAOB, OR2T33, COL5A3, KIRREL2, TJP2, SPRN, ID3, CACNA2D3, H2AC6, CD24, MYO5B, SLC1A6, BMP2, SERPINB8, TYRP1, OLA1, PLEKHG5, NOG, CTSO, PMP22, CLSTN3, ARHGAP6, ARFGEF3, ZIC2, SPATS2L, CCDC80, SCN4B, COLEC10, STK32A, FBXL7, LPAR1, RBMS3, KRT5, ABTB2, RGS4, PTGDS, AP1M2, TP63, JPH4, CDCP1, LPAR2, LOXL2, RUNX2, H2AC13, ATP10A, CCL2, ITGB3, PDE1C, HEY2, GMPS, COL5A2, VHL, PVR, PPFIBP2, DRD2, PPL, CD44, FLRT2, DKK1, NR0B1, SPP1, SLC8A1, LRATD1, ELOVL3, PLEKHG4B, RTL5, ADCY5, SUCNR1, IL1B, EXTL1, GZMM, DPYSL3, LMOD2, EBI3, NUP88, TNFAIP3, MATN2, ZSCAN31, UBE2QL1, FAT3, MCM3, FAM180A, EBF3, ANXA8, SELP, IGFBPL1, IL6R, TSPOAP1, ANOS1, PDE9A, GDF15, FNDC1, CREG1, HIVEP3, FHL2, LRP2, ST8SIA5, MSANTD3, SCARA5, APLNR, IRX3, SLC12A8, KRT17, VAV3, NXF2B, DNER, MAFF, CCN2, UNC5B, MOXD1, PCSK2, NISCH, MGAT5, CDC42EP3, ARL4C, USP43, PARD3B, ZNF467, LRRC55, TNFRSF12A, KLF6, ADAMTS15, ODAD2, PCDHB13, CELF2, ADAMTSL1, SMAD7, ZNF471, PSG4, ANK1, COL2A1, ACE, PADI3, TNFSF10, LPAR3, TMT1A, PHLDA1, RASGRF2, ANKS1B, TYMS, ABCB1, TM4SF19, LRRN4, ITIH5, KHDRBS3, HR

Column: elife-62857-fig8-data1.xlsx-DEG_YT_shZZZ3_VS_shNT_pad-ext_gene
Genes (2276): PGM3, GPR137B, PPP1R1B, NUP155, PANX2, PDE11A, CKLF, LYPLAL1, DHFR, ZGRF1, IER5, FANCE, TPM3, FIBIN, ZAP70, DMAP1, ADAM19, MED24, RCAN3, SSC5D, DRD2, MYO18A, MGAT5B, SLC20A1, CTSV, TANC2, MGP, NQO1, SPRYD7, TTC5, ARAP3, CYB5D1, WARS1, KITLG, GFRA3, PCDH8, RGCC, TMSB15B, INSR, TEDC1, NSD2, SARS1, ETV5, KLHDC7A, THNSL2, CAPN2, CLCNKB, PARP2, NEURL4, RBM47, CBS, ROGDI, LONP1, TMEM176B, KCNE4, ICAM1, CA12, GINS1, PREP, ARRDC4, CPNE2, STIM2, NRP2, DENND2A, LFNG, NUF2, OTUD1, LAMP2, SERPINB8, SUFU, NEK2, CORO2A, IQSEC1, BIRC3, BUB1B, SLC1A4, ASGR1, METAP1, EHBP1L1, SEPTIN6, LMO2, LARGE1, GCLM, CLTB, SYT9, CLSPN, USP35, SEC61A1, CYFIP2, FKBP15, LAMA1, NNMT, SUSD2, HJURP, LSM3, DSG2, TCAF1, ZNF653, SRD5A3, BMX, IFIT3, LHX8, ATP8B1, CREB3L2, HBG1, KCNK15, AMDHD2, EAF1, EXO1, FAM47E-STBD1, PTPRH, ZNF275, SERPINB9, PRKCB, H2BC15, HIC1, SFTPC, ABI3, DCHS2, GSTT2B, RPA1, KLHL21, DNAJC3, CCNB2, DERL1, FASN, ABTB3, UFC1, FN1, VAMP2, TMEM121B, RUNX2, CCT3, SMTN, CPM, SLC2A9, FAM43A, ALG5, VGLL2, C3, DNAJA3, TMCO6, SLC39A8, CHI3L1, CADM3, CADPS, ANK1, TRO, TMEM126B, H3-3A, SRD5A1, CUL9, ZBTB7C, MOXD1, RCAN2, CMKLR2, FBXO10, PLIN5, FYRD1, EVL, NADK2, EZH2, CSNK1A1, ERG28, STARD8, PRKX, NRM, ENDOD1, OSMR, CYBRD1, IRF8, ANKRD1, BNIPL, MBP, SLC16A7, TM4SF1, TRPV2, ARHGEF3, ADCY1, SRSF2, CKS2, ANGPTL4, YWHAH, RPP25, NACC2, UBE2W, HTR1D, MROH8, ENTREP2, CARMIL3, GRAMD1C, ZNF560, ECM1, TMEM40, PSME2, HAVCR2, NUTF2, CD38, WRAP53, CLGN, RAD23B, GAK, SLC22A15, RAB31, HPN, HSPA2, SOBP, SLC16A11, VIM, UCP2, FHIT, SIX1, RETREG1, GFPT1, SANBR, LRRN2, CLDN1, FHDC1, SHC4, ALDH1L1, KIFAP3, CA13, DPCD, PLPPR3, GDAP1L1, HSFX1, METTL21A, ATOSB, SLCO2B1, RPL23A, SCN4B, TMEM192, EYA2, COLGALT1, KIAA1549L, PPP1CB, AVPI1, ELFN1, ARFGEF3, CHST1, ENOX1, TCN2, MCM5, OSGEP, NCR3LG1, CNIH2, NUDT1, CCDC71L, SLC38A6, TMSB4X, C1S, SEMA5B, NCAPD2, TADA2A, FRMD5, SHROOM4, IGLON5, CAPZA1, MANEAL, SDHA, RRM2, EPDR1, TSC22D1, LEFTY1, TMEM70, FAS, ACVR2B, LYSMD2, MAU2, IGF2R, ITGA9, HASPIN, CDK1, GALNT9, FBXO45, RACGAP1, C21orf58, MYO1F, ADGRF1, MPHOSPH8, NPBWR1, CRIP2, ARHGEF39, ENPP2, SIRT5, CPOX, PNPLA7, OGDH, CDX2, SCARA3, HNRNPA1L3, GOLGA7, TBC1D1, CHAC1, ZBTB25, CHST15, DAPL1, PCLAF, SPAG5, SRPX2, SFRP1, SLC8A3, IER3IP1, PHF24, OSBPL6, GRB10, EBF3, RAP1GAP, AMH, KRT75, SAT1, SMAD6, RGS6, IFRD1, TUBB, ANPEP, TMSB10, CHAF1A, MARCKSL1, MN1, RAB6A, MAN1C1, SPIN4, FHIP2A, RIPOR2, SHANK1, ITGB3, CAMSAP3, ZMYND15, METTL3, EIF5, TMTC4, POLE, ZNF800, MTHFD2, CENPW, RNASE4, COL3A1, FERMT1, CCZ1B, ITPKB, TYRP1, CAV1, LRP3, MAFF, MBNL2, SMIM19, SRXN1, ABCC4, ITM2B, ATP6V1G1, ALPK3, POLE2, RRN3, SPICE1, MXD4, PTH1R, ELOVL5, CACNA1E, TSEN15, SIPA1L2, DRC10, PAQR4, USP13, APOE, GREM2, BUD31, PAQR8, NOS2, COL14A1, NUMA1, ABLIM2, DAXX, JAG2, TSPAN11, SEC63, KIF22, ESM1, MPZ, B3GALNT1, AJUBA, LMCD1, CGNL1, STBD1, EHMT2, JMJD7, SERPINE1, SCPEP1, IRF5, RNASE1, RCAN1, DCBLD2, DROSHA, CEP68, KIF20A, RNF41, CHPT1, CENPN, MGAT3, ARHGEF12, TLCD2, MMP25, ORC1, SH3PXD2A, ACTL6A, PCOLCE2, RASA4B, NXPH4, RAD51, GFOD1, HNF4A, CEBPD, CHST2, CDH2, TSPAN15, APOL6, MSANTD3, DDIT3, SPTSSB, ARG2, PPL, GADD45A, NAB2, CHEK2, CREG1, HMGN2, NEO1, ANTXR1, HK2, BCOR, UFM1, EMC1, PXK, CGB7, DMGDH, FANCA, ROBO4, ZP2, ANAPC16, MCM10, STAT6, WT1, RIBC2, NOAZFP, VRK1, SLC2A4, XDH, CDKN2B, KCNH1, ACTN2, ETS1, TLK2, PAPLN, SORL1, MCM2, TREX1, RECQL4, DDX39A, KIF1A, ESPNL, PNMA3, JCAD, TK1, GNB1L, IGF2, BLM, BCL2L13, SLC25A33, AEBP1, EIF4B, DZIP1, FAM171A1, ART5, PACSIN2, FAM110A, KCNH2, IL7R, GRTP1, PATL1, MRPS10, BCAT1, POLA2, TEAD1, CHST3, LRRC17, CST7, RB1CC1, FOXN3, MCM7, EIF2S2, DLGAP5, LAMP5, VLDLR, SH2D3C, MKX, E2F2, SNTB1, ATP1B2, CCDC32, DIP2A, NBEAL2, UBE2S, NLE1, RENBP, SDCCAG8, CASP6, SLC1A6, ARHGEF37, HSPA5, AP1M2, CFB, MET, SLC12A2, SLC33A1, GNAL, PSAP, ARL6IP6, TYMS, DCT, CNN3, THY1, UBE2QL1, ASPA, FBXO32, LOX, LIFR, PRMT2, CEP72, PLEKHB2, KCTD15, PLAT, FZD8, CDK5R1, RNF144A, SSX2, GARS1, NOMO2, PCK2, TUBB4B, STRADA, MAP4K2, SCN10A, PHACTR4, UBR7, NEIL3, QKI, CENPX, FAM89A, ZCCHC8, PTP4A2, BCAN, FZD7, NEBL, HSPA9, AKNA, SUV39H1, ADAMTSL4, VEGFA, CDC20, RMI2, DDIT4, MFAP2, CECR2, PLTP, NCALD, DIAPH1, ECHDC2, NARF, TBX3, RNF145, PABPN1, RUSC1, MRO, DDX11, SOCS2, CACNG4, MANSC1, PIP4P2, AIRIM, SOX4, RHOBTB1, SCD5, ARK2C, PSMD5, CPEB1, NCAPG, OLFML1, LMNB1, ARHGAP33, RRP1B, CCNB3, ACE, IL33R, TNC, EDNRB, SYCE2, PEA15, WIPI1, DHX8, PIK3R3, MOV10, NT5DC2, SAPCD2, TTK, NOVA1, KLF6, CHEK1, COX19, CIT, SCN2A, LTBP2, KLHL15, ATAD3B, CCPG1, BTBD3, DCAF10, ERRFI1, ERCC6L, RUNX1, FMC1, KCNQ1, HSPA13, ZNF114, MAGED4, KCNS3, GLB1L2, MYBL2, SPRED1, IP6K2, H2AJ, TCEAL1, GCLC, PTGS1, DBF4B, ATP6V1H, COL12A1, TDRKH, TUBA1A, PLD2, BMERB1, CTSD, ANAPC15, CCDC59, CFP, BCAS3, ZFAND2A, HERPUD1, HOXC8, PARP8, RDM1, ARHGAP35, LTA4H, LGALS8, GNE, RABGGTA, PRND, SPC24, TOM1L1, NPY, MED31, MAPDA, CCDC9B, TRIB3, SMOC1, CASP4, LSM11, VSX1, CTNND1, MYH1, RFTN1, UNC5B, EML1, DHRS2, TMEM140, PYGL, KCTD20, ESRP1, PLAC1, CD24, CNTFR, MTCL2, CLDN5, BPGM, ALG13, PCDH1, ATP11A, SLC38A4, AARS1, ULBP1, IQANK1, EDEM1, ZFP92, RBBP7, TIMELESS, EMP1, GSR, MAPRE3, ZNF423, PPP1R15B, CARNS1, DYRK1A, PCSK2, PAQR5, KCTD7, FANCL, H2AX, DYNC2I2, FAM81A, BMP7, HHIP, TCF19, BCL6, PCNA, H2BC18, C2, PLCG2, COL22A1, NCAPH2, CETN2, CEBPB, C4B, KHDC1, PEG3, MAGEA11, CCDC88C, SLC25A25, GLI3, PNP, HERC5, LASP1, CRYBG1, PHF19, ADGRB1, MCMBP, TMPRSS3, CYRIA, L2HGDH, DYSF, BCL2L11, DIS3L, NECAB2, GJA4, DNMT1, NAGK, ATF4, FKBP14, PLEKHA7, MICALL1, RHOB, UNKL, CSF3R, ACBD7, IL1R1, GCSAML, PRKCE, ARHGDIA, ESPL1, KPNB1, BEX1, KCNMA1, GLT8D2, LIMS2, KREMEN2, POLD3, ST6GALNAC3, FBXL5, PXMP4, CALM1, SYNRG, CHD8, DACT1, CD82, POM121L2, TENT5A, NRXN3, ARL4D, DNAH10, TRAF3IP2, ZFTA, TNFRSF10B, SH3GL3, DDR2, MORC4, LILRA2, TOP2A, OLFML2B, OLFM4, OSCAR, KIF15, PCSK9, MDC1, PHYH, PLA2R1, SESN2, CHN1, OAS3, WDR86, VSTM4, TRIM34, TROAP, PSRC1, MS4A15, SLC4A8, SVIL, CDH24, ADAMTS12, SLC1A5, COG3, CHRNA5, SLC7A6, LMO4, ELMOD1, GTSE1, HSBP1, NFE2L1, DUSP5, ACAT2, GPC4, WEE1, MAP3K1, ADRA1B, TAT, NUP188, URI1, MLXIPL, ZSCAN31, NREP, CNST, P2RX5, CDCA4, LAMA4, KIRREL3, SH3GL2, MS4A6E, PDE6B, STOX2, HS3ST3B1, CHRM4, SLC39A7, CDC25B, IL2RG, RAB39A, KCNE3, CHST4, TMEM205, PIP4K2B, OSGIN1, PPP1R14C, SELPLG, FADS2, TPM4, PTMA, PNMA2, TGFB1I1, FCHSD1, PSAT1, CENPM, KSR2, CYTH2, EPB41, AURKA, PER1, TLE2, ADRA1D, TAGAP, RFC5, FHOD3, IK, CENATAC, TNFSF10, CENPE, NUDT7, ACSS3, SETD9, MAST4, ZMAT3, MIA3, FICD, PLK4, FANCG, CLEC18B, KCNJ4, BRAT1, SMARCD3, KIFC1, SLC12A7, GOLGA4, PRLR, ARSJ, HAUS5, VASH1, BHLHE41, FANCI, F8, PLCH1, DHH, FRMD6, CSTA, NLRP12, CNTNAP1, SLC43A1, SOCS3, SLBP, RTL5, ANO6, SMOX, SEL1L3, ISLR, BAALC, ARHGAP18, LGALS3, ERVV-2, CDCA7, PCSK4, AFAP1L1, PHLDB1, CES2, AAAS, HTRA3, B2M, FBXO5, KRT5, SLC47A1, MSC, TUBB2B, AMIGO2, TRIM9, RPS6KA2, TSPAN13, TMEM63C, N4BP3, SERTAD4, PGCKA1, SHISA3, ZNF488, MCRIP1, SLC40A1, CHRD, CCDC169, TNFRSF19, CCDC85C, LDB2, SPA17, ASS1, ARHGEF15, RNF11, E2F5, RGS12, JDP2, SLC25A32, NDC80, B4GALT6, FBLN1, SULT1A2, PTPRU, STK32A, CCT6B, GTF3A, SYCP2, RAB9A, ZNF717, ACTG1, FLT1, BEND6, KDM1A, COLEC12, BHLHE40, RALGPS1, FAM184A, CYLD, CYP11A1, DRAXIN, ZBTB7B, MEGF10, BARD1, FBLN2, SUMO2, NRIP3, CASC3, ITGA4, HYOU1, TMIE, SLC25A5, FGFR1, CKAP2L, XYLT1, TMEM255B, MASTL, PARN, CANX, IGFBP3, ADM2, MMP28, NEK6, MMP11, PARP6, PHLDB2, SCARA5, SSR3, PLXNB2, PPP1R15A, CST2, SEC11C, SLC7A11, DIXDC1, FOXA2, HBG2, ATXN7L2, NAP1L3, RASSF3, SPATA6, ATXN1L, PGM2L1, PARP1, TMEM178A, GIMAP4, GAB3, IGSF5, PECR, AKAP12, NPHP4, PCSK5, PTGDS, SYTL1, PAK1, ALG2, OSGIN2, C1orf35, FNBP1L, UGT8, SEC23B, FZD2, KLHL4, CTXN1, FEZ1, TGFBI, BICC1, HSPB8, NRCAM, SGSM2, PRSS2, PMS2, HARS1, CCNA2, LDLRAD4, CNP, TMPO, DNAJB9, NACAD, CSPG4, CALR, IL34, GRIP1, TM6SF1, LMNB2, KCNMB2, AZGP1, ACKR1, SELP, RTN4, TMX4, RND1, MND1, CDH5, HOXA1, CCNF, DNAL1, NPEPPS, APC2, GPR161, WNK1, SORT1, FRMPD4, AMOTL1, ANOS1, ST8SIA5, JADE2, FEN1, HSD17B7, ITPRIPL2, ARHGEF10L, PLIN3, BEST1, BEX2, EDN1, DRC4, SLC25A42, HNRNPM, SHISAL1, GABARAPL1, BIRC5, LRRC2, UBB, CHCHD3, CDK5RAP3, FLNC, PDGFRA, SLFN13, ENTPD8, RAB3D, ASB7, SACK1H, TRNAU1AP, C3orf80, GIT1, HNRNPA1, HKDC1, PIGBOS1, CYP2U1, ORC5, GPALPP1, ZNF727, SMAD9, SLC3A2, RRAGD, LONRF2, PRKAB2, TXNIP, TMEM176A, EIF4E2, KLF2, FRRS1, GDF15, PTTG1, CNIH3, KIF6, MYBPC2, ATXN7L1, DES, ZNF419, ONECUT2, MCUB, CDT1, OPTN, IL27RA, PAX9, NUPR1, ERLIN2, NLRP5, CACNA2D2, KRT80, MKI67, COQ10A, TMC3, CLEC3A, DCAF8, SLCO2A1, NTHL1, NCAPH, RNPEP, NRAS, ZFP41, MAPRE1, AREG, POU4F1, SPIRE2, ATF6, PMEPA1, MGST1, ANKRD46, S100A10, CDCA8, BEAN1, HLA-B, FSD1, WDR70, MCPH1, PPP2R2B, LIMD2, MOSPD3, SCUBE3, CDC7, GRK5, P3H3, P4HA3, ACTR2, CCNG2, EVA1A, PKP1, ERP44, PODXL2, SERPING1, DPYSL3, PRPS2, BGN, GLIS2, TNFRSF21, ATRIP, LYPD1, RUMY2, CFAP107, CENPH, MX2, PKD1L2, PKMYT1, ARMC10, STARD5, SNAI2, FAM78B, UGT1A8, KCNAB2, NRDE2, JAKMIP3, ARHGDIB, CA5B, FABP3, MAOA, TUB, SLC2A3, RGS14, HAUS4, SLC9A8, SEMA6C, KLHDC10, KDM1B, CILP2, CTSL, JPH1, RAB2A, C21orf91, ARHGEF2, HECTD3, GFI1, CABP4, PCYT1B, OLFML3, HOXD8, GLDN, HLA-DMB, TAOK3, NELFCD, BHMT2, SLC6A16, SEMA3E, RAB40B, TENM3, RGS11, RASSF2, STMN1, CDH15, NRGN, PDE5A, SLFN11, DCK, RNF144B, ZIC5, SYNE1, TNMD, DPYD, DELE1, MOCOS, RBPMS2, TMEM97, BLCAP, KCNJ11, PHYKPL, CDR2, GLIPR1, PLCG1, SIAE, IL2RB, FAM131B, KIF7, DOCK2, ZNF853, LAMP3, ITGA10, PTPRN2, TMT1A, MAOB, BMP8B, LTK, KCNJ6, PCDHB13, SUSD1, KCNK13, PPP4R4, SACK1D, INSYN1, FDPS, LGALS1, TMOD1, PRKD1, ESX1, ST3GAL5, KIF14, ALDH7A1, FAM168A, CCNB1, SMIM10L2B, SLC7A5, RARRES2, LRRC45, KIF21B, SGO1, SYT11, ZBTB47, MIA2, SLC22A3, NAMPT, ECHDC3, HMGN3, SHROOM3, MFAP4, PPIA, KIF4A, STK32B, NID2, RFC2, TWIST1, FANCD2, EGR3, CDC25C, GNB3, SPC25, LBR, CSF2RA, TGFBR3, DPF1, PDGFRB, PCMTD1, TSTD2, PMP22, CCDC34, IQGAP3, CABIN1, HLA-F, SLC13A5, ANKRD6, AURKB, PIM1, CACNB2, MYO9B, UEVLD, EXOSC10, MAN2B2, TBCB, TACC1, FSTL3, MYH8, KHDRBS1, IL20RB, MUC5B, H2AZ2, BTF3L4, COL15A1, P4HA1, TMED2, SLC2A10, SYBU, MTMR4, CMTM3, UHRF1, ZSWIM8, AIFM3, WDR76, NCAPG2, DUSP2, TRIM62, KAZN, GREB1, SLC31A1, SFRP2, APOBEC3B, GHITM, OGT, NTF4, WDR62, TBCD, FAM241B, CD200, RCC1, MCM6, AMBP, SREBF2, KLF5, CXCL14, PRSS53, ATAT1, DHRS3, FAM111B, MYO19, PDE6D, ATP2B2, FUOM, RNF103, PHRF1, RUMY3, GPT2, TFAP2A, PRR11, SPSB4, UGT3A2, KCNA3, SULT2A1, KPNA2, CENPO, RAG1, TLR6, SCD, ASAH1, CALHM5, CBX2, GATA4, CDK18, TACC3, FBLN5, BUB1, EPHB1, GPR39, SERP1, SERPINH1, ANKRD11, MTRR, TGFA, SAMD11, SLC23A2, PNMA8A, ADAM23, TAGLN2, COL5A3, FBXO40, NAT16, ZWINT, LPO, C1R, EIF3M, CALM3, SLC16A5, PIMREG, CACNA1B, C4A, ITIH6, VIT, ANAPC10, COL1A1, PCDH18, ADH5, ZNF431, PLCL2, PDXDC1, CNTROB, SLIT3, EIF4EBP1, CELF2, FLRT3, OR51B5, ELOVL2, NEDD8, RAB11FIP1, MID2, NOXA1, PLEK2, ANKRD13B, SPANXB1, P2RX6, UGT1A10, TGIF1, LIPG, LMNTD2, BMF, TXNRD1, MED16, HBE1, GALNT6, STARD13, COTL1, NAIP, SLC16A6, GRAP, KIF11, SF3A3, DTWD2, LACTB2, SEMA5A, CAMK2N1, PIEZO1, CRNN, CLEC11A, FMO3, CEBPG, PMEL, CDC45, RAD54L, EGFLAM, NPAS1, SOAT1, NIPAL2, KNL1, BOD1, ERN1, LPP, COXFA4L2, TLN2, ZNF77, FBXO2, NDUFA12, GPR153, SLC38A7, TNKS, PRXL2A, KLHDC7B, SLC12A8, TMEM256, CARS1, SLC14A1, TSPAN33, SLC6A17, ITIH5, MICAL1, CADM4, PNCK, OR51B4, F11R, CHMP2B, CKMT1A, PIGU, HEXIM1, NDUFA2, CARD9, DUSP4, CD55, PRSS12, SLC6A9, FST, ALYREF, CEBPA, EFNA5, SMAD7, CLN8, PLEKHN1, STX7, ATP1A3, NXPH3, RPA3, TRERF1, TUBE1, POP1, GHR, ITGAX, NXPE3, CCDC80, DPT, DHRS1, IL31RA, PTK2B, PAICS, PIF1, RAPGEF5, ANLN, MGAT5, LSR, DLK1, MTDH, DYNLT2B, CORO1A, SLC7A2, SETBP1, CYP4F11, SMYD4, AREL1, SULT1C2, SLC25A37, LAP3, FOXM1, USP21, TCTN2, PFDN1, ANXA1, ADGRG3, INPP5B, RASGRF2, SH2B1, C3orf70, PCDHB5, IDH1, RAB17, RANBP1, BUB3, UBE2C, UNG, MYH10, DEPDC1B, FOLR1, PTRHD1, KIRREL2, NLGN3, METTL17, JAG1, APMAP, MARVELD3, HR, SCRN1, PLK1, NOTCH2, LGR6, CD96, ATF3, LBH, SLITRK2, AGBL1, MAPK1IP1L, MVB12B, TCIRG1, COL8A1, P3H2, LYPD6B, TMTC2, DGKK, SCN8A, PRSS23, IL3RA, GPLD1, ACLY, PRMT8, SPANXA1, HMGCS1, PRC1, CAPN5, DDAH2, CEP131, TKTL1, SLC9A1, ZC3H12B, SMPD3, ATXN2L, SHMT2, CKAP2, CDCA3, PDGFA, TANGO2, KCNA2, SLC66A3, TFRC, TNFRSF10C, DDR1, FAM20A, SLC22A23, ITGA11, HMMR, PLEKHF2, MAEA, L3HYPDH, RAN, CASP2, SBDS, NR4A1, CTBP1, HIC2, SMIM3, TUBB3, LAMP1, RAMAC, APOBEC3C, PSPH, ANK2, PPP1R16B, MAT1A, CHTF18, HOXC12, SLC29A1, ABCG1, NDP, IPCEF1, TSPYL1, POMT2, ATP10A, SLC25A48, CDH12, SMS, GRIK5, PLEKHO1, SLC35F6, ADAMTS16, SCN5A, RFX1, MYOF, MSRB3, INMT, IL1RAP, CEP128, LRATD2, F2R, STMN3, SCNN1A, DRC11, PCGF3, GSTA3, PALLD, ENTREP1, CCDC85B, TUBGCP6, SKP2, NIBAN1, SPP1, NAV1, EXOSC8, EIF3CL, MYO1D, P4HA2, AGAP2, EED, PROSER1, MYH15, RFX5, ISM1, CCDC174, FRMD4A, HLCS, DBNL, LRG1, PTPN18, SMPDL3B, FTH1, FOXC2, ASPM, MCRS1, MYCL, GATM, PNMA6A, KDM3B, SERPINA1, RRAS2, PSG9, RFTN2, DCAF15, ZNF774, VASN, ZRANB3, SLC25A18, E2F1, LAPTM4B, C8orf76, PRSS16, MYH13, LYN, CD93, TUBGCP2, ME1, FBXO27, SLC48A1, KANK1, PTGER2, PBK, KDSR, PLIN4, ADCY9, RALGAPA2, TMCC3, LATS2, ST3GAL1, CKB, RIMS3, CAPN6, CYP2S1, GALNT5, WDR6, INCENP, TNFRSF9, FAM162B, MYD88, CDKN2D, ACSM5, RNF187, RASA4, CCN2, GPRC5A, HMCN1, UBE2T, BSN, GBA2, UGT1A9, ICAM5, IGFBP5, RPL36AL, TIMP2, LGALS12, SKA1, RTF2, RAB27A, IL6, HINT3, WNT10B, ENDOV, ITPRIPL1, TCEA1, FGF1, CDH13, RRM1, DNAJC1, HHAT, HDAC6, TMEM255A, TMEM39A, RHBDL3, C7, SCTR, TBX15, DCUN1D2, RANBP9, XPOT, ARRB2, EPHB6, CLIP1, ALPK2, DTYMK, DRC3, MAMLD1, APAF1, TEKT2, TPO, C1QTNF5, ESAM, TOM1L2, CEP20, RBMS2, CLCNKA, TRABD2A, PLXNA4, RAB3B, UPP1, ZNF410, FUT1, TAF7, SLFN12, SLC25A30, MAFB, RTN3, GALNT11, LRRN4, VCAN, DNAJB5, CPAMD8, ULBP3, SEPHS2, ASF1B, MAGED4B, PRIM1, BCAS4, CHAF1B, KIF18B, SLC7A3, FAM149A, ZFYVE28, LDOC1, BLTP3A, APOL2, OSBPL3, NCKAP5, POLR3C, MPP2, ITPR1, FAT3, AAK1, S1PR1, SMC4, NOMO1, SLC75A1, RSPO4, CDCA2, FBN3, CHD3, HMGB2, KANK4, DUOXA1, TTF2, SNX9, IP6K3, PLSCR3, CCDC15, ZMIZ2, DYRK1B, CDHR3, FTSJ3, ZBTB2, WNK4, PLCD4, ZDHHC2, CXCL5, DUSP26, GTPBP2, SLC2A12, FOXF2, SH3KBP1, CYS1, STC2, XRCC1, SPART, FMN2, GRAMD2B, SFMBT1, ROR2, CDCA5, OPN3, TIAM1, TLR2, LOC102724594, MXRA7, SKA3, SHC2, PIR, DNASE2, APLN, LRFN2, AP1G2, AMOTL2, HARS2, SRR, NR1H4, AK5, SIX2, FBXO25, TRIM58, GINS2, SOX17, TPX2, VAPA, PIK3R2, CACNA1H, TRMT2A, CDKN2C, F13A1, MCM4, TRIP13, LRCH4, FNDC1, TULP3, GPR146, DLL3, CLIP4, ASPG, ATP6V1E1, LIG1, INHBE, WHAMM, CDKN3, DDX46, ATP1A1, SLC2A6, ESCO2, PHF20, USP25, ZFAND3, ARHGAP6, IFFO2, NFIL3, PVR, GALNT14, INKA2, ZNF397, REEP5, FN3KRP, RTN4R, RFESD, NSMAF, MMP23B, SLC16A4, MEGF6, TGM2, GFPT2, SREBF1, COLGALT2, ALDH5A1, MYL6, WRNIP1, SLC39A14, MAF, LYNX1, LZTFL1, KCNA1, SULT1A1, UBE2J1, FRAS1, MEGF11, HSBP1L1, DDAH1, TICRR, TMC6, AUNIP, LCN2, EEIG1, PAFAH1B3, TEDC2, KIF3C, AKR1C3, RAP1B, NKX3-1, APOL1, TRIO, CILP, CENPU, SLC38A3, PDGFRL, CXCL16, DSN1, WDR54, TMEM266, TMEM268, NFKBIB, TDP1, NIPAL3, ACP5, CTBS, SOHLH2, CALU, THBS4, H2AZ1, PRDM5, PRAP1, ESR2, ARHGAP24, LYRM1, KIF2C, BLVRB, CLDN11, MARCKS, NUSAP1, SH3GLB1, ATP1B1, EEF1A2, ADAMTSL1, TMEM100, IL6R, SCG3, MYO5B, LIF, TRPV6, YIPF6, RASIP1, POLD1, NRP1, HSPB6, B4GALT4, SEC14L1, A2M, TMSB15A, NUDT10, USP46, SMIM10L2A, CCZ1, BRD8, CEACAM1, CUX2, MAD2L1, THYN1, SPTLC3, PRDM16, KLF4, GLB1L, CENPF, ACSL1, MT-CO3, SEMA3A, HDAC3, WTIP, SH3RF3, GINS3, ANG, HMGB3, LPAR1, SNX10, SLC39A1, ELL3, CSPG5, DAAM2, EDA, IFI6, FGF14, SMOC2, TPD52L1, CELSR1, SLC43A2, KICS2, RIOK3, KCNF1, ASB9, CAVIN4, FNDC3B, LGMN, GAL3ST4, GPAT3, JUN, MAP1LC3B, CYSLTR2, CTH, ATP1A2, EID2, SLC16A1, NGFR, DHFR2, FDXACB1, AEN, CAMK1G, ATXN10, GBA1, NALCN, HAUS8, PLAC9, GOLGA7B, SERPINA3, CTC1, EPB41L2, FOXF1, FAM167A, TMEM191C, ARHGAP11A, PECAM1, TMEM44, IARS1, RBP4, STOM, GNG4, NFE2L2, FLT4, AQP3, SYT13, VHL, ARSB, PPM1H, FAM220A, SLC7A1, RGS7, GPNMB, EMC6, TMEM14A, PADI3, CCDC3, PPFIBP2, GSKIP, ID2, LPXN, DPF3, PLEKHG4B, CBX1, H2BC5, RBCK1, KLF15, MARCHF4, NFATC3, BRIP1, CACNA2D3, GAS1, LMOD1, ARHGEF17, NTRK1, LAIR1, THEMIS2, GCC1, SMARCA2, ASNS, SH3RF2, CMBL, EMC9, GJA3, KIAA1210, TYK2, MACROH2A2, HAUS7, MORC2, THSD1, DCAF11, MATN3, FXYD6, CUBN, PLAAT3, ZNF185, MEX3A, ADAMTS15, YIPF4, DIAPH3, CHMP4C, BACE2, CPA1, ATP2A1, RNASEH2A, GMNN, GLA, RAI1, ITGA8, LRIG1, CSGALNACT1, VPS37A, CENPA, FGF19, LRRC8D, YWHAQ, SEMA3B, P2RX7, CX3CL1, NPC1, RNF6, ADD1, OSTM1, IFI27, ABHD4, BMP4, THSD4, ILK, FLYWCH1, TMEM178B, RIMS4, GGT5, CTSS, EID3, NASP, WDR11, DISP2, ARL9, TIMP3, PAK4, SQSTM1, BCAR3, CXADR, CLIC6, HUNK, EPM2A, TENM2, SMARCA4, PPP1R26, IGSF9, PPP2R5D, FZD1, SEPTIN8, YARS1, EPHX1, MVK, CLCN5, SFMBT2, MMP17, SLC22A17, FTL, ZFYVE9, TLR4, KCNC1, TCTN3, TMEM108, KLK10, MYLIP, TUBA1B, DOCK3, TUSC1, MXD3, NLRP3, CHRNB2, AOC1, MATCAP1, GPC3, SHOX2, B4GALNT3, KRI1, DPYSL2, PPARA, GDPD5, TBC1D20, KREMEN1, LCP1, MAN2A2, SGTB, HROB, NDRG1, SYP, CSF1, FGF21, NES, CACNG6, KCTD14, AKR1B10, PLEKHA6, DYNLT5, PSMC3IP, SMO, ROPN1L, MCM3, SEMA6A, LRWD1, CCN4

Column: elife-62857-fig3-data2.xlsx-DEgenes_SW872_TFE3_vs_EV-Gene
Caption: programs, respectively. To test this hypothesis, RNA-Seq was performed on NIH 3T3 cells and SW87**2**  Differentially expressed genes in SW872 cells expressing fusion proteins and full length controls
Genes (17): NMRK2, UAP1L1, CDK2AP1, COL12A1, PCDHGA11, DAB2, GPNMB, MAT1A, MMP17, CXCR5, RRAGD, OSBPL1A, TFE3, SLC9A3, PTGDS, RNF139, RENBP
